Source: Rummagene, which extracts columns of genes from supplementary tables. Genes are given as human symbols even where the study used another organism, and not in the table's order.

Genes (2134): AAMDC, AARS1, ABCA4, ABCB6, ABCB8, ABHD11, ABHD12, ABHD14A, ABHD4, ABHD8, ABTB1, ACAP3, ACCS, ACOT7, ACOT8, ACOT9, ACP2, ACSF3, ACTG2, ACTMAP, ACTR1A, ACTR3B, ACTR5, ADAMTSL5, ADAT3, ADCK1, ADCK2, ADORA2A, ADPRHL1, ADPRS, ADRA1D, ADRM1, AEN, AGA, AGAP3, AGFG2, AGPAT2, AGRP, AGTRAP, AIFM2, AIMP2, AIP, AK1, AK2, AK6, AKIP1, AKR1C1, AKR1C2, AKR1C3, AKR7A2, AKT1S1, ALDH16A1, ALG1, ALG13, ALG14, ALG3, ALG5, ALG8, ALKBH2, ALKBH3, ALKBH4, ALKBH5, ALKBH6, ALKBH7, ALPI, AMDHD2, AMZ2, ANAPC11, ANAPC15, ANAPC16, ANAPC2, ANGPTL8, ANKHD1, ANKHD1-EIF4EBP3, ANKMY1, ANKRD39, ANKRD9, ANO10, ANTKMT, ANXA9, AOPEP, AP1B1, AP1M1, AP1S1, AP2A1, AP2M1, AP2S1, AP3S1, AP4B1, AP5S1, APBA3, APEH, APEX2, APOL2, APOO, APRT, APTX, AQP8, ARAF, ARF5, ARFGAP2, ARFRP1, ARG2, ARHGDIA, ARID5A, ARL3, ARL6IP4, ARL8A, ARMC12, ARMC6, ARMC7, ARMH1, ARRDC1, ARSG, ARSL, ARVCF, ASAP3, ASCC2, ASIP, ASPRV1, ASPSCR1, ATAD3A, ATG10, ATG101, ATG12, ATG4D, ATG9A, ATOSB, ATOX1, ATP23, ATP5F1A, ATP5F1B, ATP5F1C, ATP5F1D, ATP5F1E, ATP5IF1, ATP5MC1, ATP5MC3, ATP5ME, ATP5MF, ATP5MG, ATP5MJ, ATP5MK, ATP5PB, ATP5PD, ATP5PF, ATP5PO, ATP6AP1, ATP6V0A1, ATP6V0B, ATP6V0D1, ATP6V0E1, ATP6V1D, ATP6V1E1, ATP6V1G1, ATPSCKMT, ATRAID, AUP1, AURKAIP1, AVEN, AXIN1, B3GALT6, B3GAT3, B4GALT7, B4GAT1, BABAM1, BABAM2, BAD, BAG1, BAIAP2L1, BANF1, BAP1, BARX1, BBLN, BCAN, BCAP29, BCAP31, BCAT2, BCL2L1, BCL7B, BCL7C, BET1, BEX5, BID, BIN1, BLOC1S1, BLOC1S2, BNIP1, BOLA3, BORCS5, BORCS6, BORCS8, BPGM, BRAT1, BRD7, BRF1, BRI3, BRMS1, BSN, BTBD16, BTBD6, BTNL3, BUD23, BUD31, C11orf24, C11orf68, C12orf43, C12orf57, C12orf60, C15orf61, C15orf62, C16orf86, C17orf114, C17orf58, C17orf67, C19orf25, C19orf53, C19orf73, C19orf81, C1GALT1C1, C1orf105, C1orf122, C1orf174, C1orf50, C1orf53, C1orf56, C2CD2L, C2orf76, C3orf18, C3orf62, C6orf136, C6orf89, C9orf43, C9orf78, CA11, CACFD1, CALCA, CALML6, CALR, CAMK2A, CAMK2N1, CAMK2N2, CAMSAP3, CAMTA1, CAPNS1, CAPZB, CARD19, CARHSP1, CARS1, CARS2, CASP6, CASTOR1, CATIP, CATSPERG, CBLC, CBLN1, CBR3, CC2D1A, CC2D1B, CCDC106, CCDC107, CCDC124, CCDC13, CCDC134, CCDC159, CCDC22, CCDC24, CCDC51, CCDC57, CCDC71, CCDC73, CCDC85B, CCDC92, CCER2, CCL25, CCM2, CCNH, CCNO, CCNP, CCNQ, CD151, CD2BP2, CD99, CD99L2, CDC16, CDC34, CDC37, CDH15, CDHR3, CDIP1, CDIPT, CDK10, CDK11B, CDK18, CDK2AP2, CDK5, CDK5RAP3, CDK9, CDS2, CEBPA, CEBPB, CEBPD, CEBPG, CENPB, CENPS, CENPX, CETN2, CFAP410, CFDP1, CGA, CGRRF1, CHAC1, CHADL, CHCHD1, CHCHD10, CHCHD2, CHCHD3, CHCHD4, CHCHD5, CHCHD6, CHID1, CHLSN, CHMP1A, CHMP2A, CHMP4A, CHMP6, CHPF, CHRD, CHRDL2, CHRNB4, CHST13, CIAO2B, CIAO3, CIAPIN1, CIART, CIB1, CIDEC, CIMAP1B, CIMIP2A, CIMIP2B, CINP, CIRBP, CISD1, CISD2, CISD3, CITED1, CITED4, CLDN15, CLDN3, CLDN9, CLDND2, CLEC16A, CLN3, CLPP, CLPTM1, CLPTM1L, CLTB, CLTCL1, CLUH, CLVS1, CMC1, CMC2, CNFN, CNIH3, CNNM2, CNPPD1, CNPY2, CNPY3, COA3, COA4, COA5, COA8, COASY, COG4, COG7, COL26A1, COL9A3, COMMD1, COMMD3, COMMD4, COMMD9, COMT, COMTD1, COPE, COPRS, COPS6, COPS7A, COPS9, COQ2, COQ3, COQ4, COQ7, COQ8A, COQ8B, COQ9, CORO1B, COX14, COX16, COX17, COX4I1, COX4I2, COX5A, COX5B, COX6A1, COX6B1, COX7A2, COX7A2L, COX7B, COX7C, COX8A, COXFA4, CPLANE2, CPLX1, CPTP, CRB3, CREB3, CRELD1, CRELD2, CRIP3, CRIPT, CRLS1, CRYBB3, CSRP2, CST3, CSTA, CSTB, CTBP1, CTDP1, CTDSP1, CTIF, CTNNBIP1, CTNNBL1, CTNS, CTSA, CTSD, CTSH, CTSZ, CTU2, CUEDC2, CUTA, CWC15, CXXC5, CYB561D2, CYBC1, CYCS, CYP17A1, CYP21A2, CYSRT1, CYSTM1, CZIB, D2HGDH, DAD1, DAGLB, DAP, DAPK2, DBI, DBNDD1, DBNL, DBP, DCAF8, DCAKD, DCC, DCP1B, DCPS, DCTN3, DDA1, DDB2, DDIT3, DDRGK1, DDTL, DDX19A, DDX19B, DDX28, DDX41, DDX49, DDX56, DEF8, DENND10, DENND1A, DESI1, DFFA, DGCR6, DHDDS, DHPS, DHRS11, DHRS2, DHRS7, DHRS7B, DHRSX, DISP2, DMAC1, DMAP1, DNAAF8, DNAJA1, DNAJB1, DNAJB11, DNAJB12, DNAJB2, DNAJC1, DNAJC15, DNAJC17, DNAJC30, DNAJC4, DNAJC8, DNALI1, DNASE1L2, DNASE2, DNPEP, DNPH1, DOHH, DOK4, DOLK, DOLPP1, DPH3, DPM1, DPM3, DPP3, DPP7, DPP9, DPY30, DRAP1, DRC1, DRC12, DRC4, DRC8, DRG2, DRGX, DUS1L, DUS2, DUS3L, DUS4L, DUSP23, DUT, DVL1, DYRK4, E4F1, EARS2, EBNA1BP2, EBP, ECE2, ECI1, ECSIT, EDEM2, EDF1, EEF1AKMT1, EEF2KMT, EEFSEC, EEPD1, EFCAB12, EFHD2, EGFL7, EGLN2, EHD1, EIF1, EIF1AY, EIF2B2, EIF2B3, EIF3I, EIF3K, EIF4EBP1, EIF4EBP3, EIF5AL1, ELMOD2, ELMOD3, ELOB, ELOF1, ELP6, EMC1, EMC10, EMC3, EMC4, EMC7, EMC8, EMC9, EMD, EML3, ENDOV, ENHO, ENKD1, ENO1, EOLA1, EOLA2, EPHB4, EPN1, EPOP, EPS8L2, ERAL1, ERCC5, ERI3, ERICH2, ERMARD, ERP29, ERP44, ESPNL, ESRRA, ETF1, ETFB, ETV2, EXD3, EXOC3, EXOC4, EXOSC10, EXOSC6, F11R, FAAP100, FAAP20, FADS3, FAF1, FAHD2B, FAM162A, FAM174A, FAM174C, FAM177B, FAM186A, FAM229A, FAM229B, FAM234A, FAM32A, FAM3A, FAM50A, FAM53A, FAM78B, FAM89B, FARS2, FASTK, FASTKD1, FASTKD4, FAU, FBXL15, FBXL8, FBXO16, FBXO2, FBXO22, FBXO24, FBXO27, FBXO4, FBXO44, FBXO6, FBXW4, FBXW5, FCRLB, FCSK, FDFT1, FDPS, FDX2, FDXR, FHIT, FIBP, FIS1, FKBP2, FKBP3, FKBP8, FLOT2, FLYWCH1, FLYWCH2, FMC1, FN3K, FN3KRP, FPGS, FRAT1, FRG1, FST, FTH1, FTL, FZR1, GAA, GABARAPL2, GAK, GALE, GALK1, GAPDH, GAS2L1, GATC, GATD3, GBP2, GDI1, GDPGP1, GEMIN6, GET1, GET3, GFAP, GFER, GGT7, GHDC, GIPC1, GKAP1, GLA, GLB1, GLB1L, GLE1, GLRX2, GLT8D1, GM2A, GMPPA, GMPPB, GMPR2, GNAL, GNB1, GNB2, GNB5, GNG5, GNG7, GON7, GPAT4, GPATCH3, GPHRA, GPHRB, GPI, GPKOW, GPN2, GPR108, GPR137, GPR150, GPR157, GPR62, GPS1, GPX1, GPX3, GPX4, GREP1, GRIN2C, GRN, GSS, GSTA4, GSTM4, GTF2A2, GTF2B, GTF2E2, GTF2H5, GTF3A, GTPBP6, GUCA2B, GUK1, GYG2, H1-10, H1-2, H2AC11, H2AC6, H2AC8, H2AJ, H2BC11, H2BC12, H2BC15, H2BC21, H2BC4, H2BC5, H3-3B, H3C10, H3C8, H4C11, H4C14, H4C9, HACL2, HARS1, HBA1, HBA2, HCCS, HCFC1R1, HDAC8, HDDC3, HDHD3, HDHD5, HDLBP, HEATR3, HEBP2, HECTD3, HEMK1, HEMK2, HES6, HEXA, HEXB, HEXD, HEXIM2, HIGD1B, HIGD2A, HINT1, HINT2, HIRIP3, HMBS, HMCES, HMG20B, HMGB3, HMGN3, HMOX2, HNRNPAB, HOMEZ, HPCAL1, HPF1, HPRT1, HPS1, HPS6, HRAS, HRCT1, HS1BP3, HSBP1, HSBP1L1, HSCB, HSD11B1L, HSD17B1, HSD17B14, HSD17B3, HSD17B7, HSD3B7, HSF4, HSP90B1, HSPA4, HSPA5, HSPB9, HSPE1, HTATIP2, HTT, HUS1, HYAL3, HYI, IAH1, IBA57, IDH3B, IDH3G, IDUA, IER3IP1, IFFO1, IFI27L1, IFI27L2, IFI35, IFITM2, IFITM3, IFRD2, IFT22, IFT25, IFT27, IFT38, IFT43, IFTAP, IGFLR1, IGSF22, IGSF8, IK, IL10RB, IL11RA, IL17D, IL17RE, IL20RB, IL32, IMMP1L, IMP3, IMP4, IMPA2, INCA1, ING2, ING4, INKA1, INO80B, INO80C, INO80E, INTS1, INTS11, INTS15, INTS5, IPO13, IQSEC1, IRF7, ISCA2, ISCU, ISOC2, ITGB1BP2, ITLN2, ITPK1, JAGN1, JMJD8, JOSD2, JUND, KARS1, KAT14, KAT8, KATNAL2, KATNB1, KBTBD3, KCNC2, KCNE2, KCTD13, KDELR2, KEAP1, KGD4, KIAA2013, KIF22, KIF25, KIF9, KISS1, KLF16, KLHDC4, KLHDC9, KLHL21, KLHL25, KLK2, KRABD1, KRT10, KRT18, KRT8, KRT85, KRTAP5-10, KYAT1, L3MBTL2, LAGE3, LAMTOR1, LAMTOR4, LAMTOR5, LANCL2, LAS1L, LBX2, LCN12, LDHC, LENG1, LENG9, LEO1, LETM1, LGALS1, LGALS4, LGI4, LHX3, LIAS, LIN37, LIN7B, LMAN2, LMF1, LMF2, LMNTD2, LOC102724023, LONP1, LRFN2, LRFN3, LRMDA, LRP2BP, LRPAP1, LRRC20, LRRC23, LRRC27, LRRC45, LRRC46, LRRC47, LRRC73, LRSAM1, LRWD1, LSM10, LSM3, LSM5, LSMEM1, LSR, LSS, LTBR, LY6G5C, LYNX1, LYPLA2, LYPLAL1, LYRM9, LYSMD2, LZIC, MAB21L4, MAD1L1, MAD2L2, MADCAM1, MAGIX, MALSU1, MAN1B1, MANEAL, MANF, MAP1LC3A, MAP2K2, MAP2K3, MAP2K5, MAP2K7, MAP3K11, MAP6D1, MAPK8IP1, MAPKAPK3, MARCHF2, MAST1, MBD3, MBLAC1, MCAT, MCHR1, MCOLN1, MCRIP2, MCTS1, MCUR1, MDH1, MDH2, MEA1, MECR, MED16, MED18, MED19, MED29, MED7, MED8, MED9, MEN1, MEPCE, MESP1, METRN, METTL22, METTL23, METTL25B, METTL26, METTL27, METTL2A, MFSD12, MFSD2B, MGAT1, MGAT4B, MGST3, MIB2, MICOS10, MICOS13, MIEF2, MIEN1, MIF4GD, MIGA2, MIIP, MINDY1, MISP3, MIX23, MKNK2, MLEC, MLF2, MLLT1, MLPH, MLST8, MMAB, MMP15, MMP24OS, MOB2, MOGAT3, MON1A, MON1B, MORN1, MORN2, MORN4, MOSPD1, MOSPD3, MOV10, MPG, MPI, MPND, MPST, MPV17L2, MPZ, MRFAP1, MRM1, MROH2B, MROH6, MROH7, MRPL1, MRPL12, MRPL14, MRPL2, MRPL20, MRPL21, MRPL22, MRPL23, MRPL27, MRPL28, MRPL32, MRPL36, MRPL37, MRPL38, MRPL4, MRPL40, MRPL41, MRPL43, MRPL47, MRPL48, MRPL51, MRPL52, MRPL54, MRPL57, MRPL58, MRPS11, MRPS12, MRPS15, MRPS16, MRPS17, MRPS18A, MRPS18B, MRPS18C, MRPS2, MRPS24, MRPS25, MRPS26, MRPS30, MRPS33, MRPS34, MRPS5, MRPS6, MRPS7, MRPS9, MRS2, MSRB2, MSX1, MT3, MTFP1, MTFR1L, MTG2, MTHFR, MTHFSD, MTIF3, MTLN, MTMR14, MTRES1, MUL1, MVB12A, MVD, MVK, MVP, MXD4, MYBPC1, MYBPH, MYDGF, MYG1, MYL12A, MYL12B, MYL5, MYL6, MYMX, MYOM1, NAA10, NAA20, NAA38, NAA60, NAA80, NADSYN1, NAGPA, NANS, NARF, NAT16, NBAS, NCAN, NCKIPSD, NCLN, NDUFA1, NDUFA10, NDUFA11, NDUFA12, NDUFA13, NDUFA2, NDUFA3, NDUFA6, NDUFA7, NDUFA8, NDUFA9, NDUFAB1, NDUFAF3, NDUFAF4, NDUFAF5, NDUFAF8, NDUFB1, NDUFB10, NDUFB11, NDUFB2, NDUFB3, NDUFB4, NDUFB5, NDUFB6, NDUFB7, NDUFB8, NDUFC1, NDUFC2, NDUFS2, NDUFS3, NDUFS4, NDUFS5, NDUFS6, NDUFS7, NDUFS8, NDUFV1, NDUFV2, NDUFV3, NECAB3, NEDD4L, NEDD8, NEIL1, NENF, NFKBIB, NFYC, NHERF1, NICN1, NINJ1, NINJ2, NIT1, NKAP, NME3, NME4, NMNAT3, NMRAL1, NMT1, NOC2L, NOC4L, NOL3, NOL9, NOMO1, NOP10, NOP14, NOPCHAP1, NOX1, NOXA1, NPC2, NPIPA5, NPIPB15, NPM2, NPRL2, NPRL3, NQO2, NR1H2, NR1H3, NR2F6, NRDC, NRG2, NRL, NRTN, NRXN2, NSDHL, NSFL1C, NSMCE1, NSMCE4A, NSMF, NSUN4, NT5M, NTHL1, NTMT1, NTN5, NUB1, NUBP2, NUCB1, NUCB2, NUDC, NUDCD3, NUDT14, NUDT16L1, NUDT18, NUDT19, NUDT22, NUDT5, NUDT8, NUDT9, NUPR1, OARD1, OAZ1, OAZ2, OAZ3, ODAD3, OGFOD3, OGFR, OGG1, OPTN, OR7D2, ORAI1, ORC5, ORMDL2, OSCP1, OSER1, OSGEP, OST4, OTULIN, OXA1L, OXCT2, OXLD1, P2RX6, P2RY2, P4HA1, P4HB, P4HTM, PAAF1, PAF1, PAGR1, PAM16, PANX2, PAQR7, PARD6A, PARK7, PARL, PARP12, PARS2, PARVB, PAXX, PBXIP1, PCGF1, PCOLCE2, PCSK4, PCSK9, PCYT2, PDAP1, PDCD6, PDE6D, PDF, PDHA1, PDHB, PDIA3, PDIA4, PDXK, PDZD11, PEF1, PELI3, PELO, PERM1, PET100, PEX16, PEX39, PEX6, PFKL, PFN4, PGAM5, PGAP6, PGD, PGLS, PGP, PGPEP1, PHAX, PHB1, PHB2, PHKA2, PHKG1, PHKG2, PHLDB3, PI4K2A, PICK1, PIERCE1, PIGBOS1, PIGH, PIGQ, PIGT, PIN1, PIN4, PINX1, PIR, PITHD1, PITPNC1, PJVK, PKIG, PLA2G1B, PLA2G4C, PLAAT2, PLAAT3, PLCD1, PLCXD2, PLD3, PLEKHF1, PLGRKT, PLK5, PLLP, PLOD1, PLOD3, PLPPR2, PLRG1, PMM1, PMPCA, PNKD, PNKP, PNMA6A, PNMT, PNPLA6, POLB, POLD2, POLD4, POLE4, POLR1E, POLR2C, POLR2E, POLR2I, POLR2J, POLR2J3, POLR2L, POLR3G, POLR3H, POLR3K, POLRMT, POMGNT1, POMGNT2, POMP, POMT1, POP4, POP5, POP7, PPA2, PPDPF, PPFIA3, PPIB, PPIC, PPIE, PPIF, PPIL3, PPP1CA, PPP1R11, PPP1R27, PPP1R3E, PPP1R3F, PPP1R7, PPP2R2D, PPP2R5B, PPP4C, PPP6R2, PRADC1, PRAF2, PRDM7, PRDX1, PRDX2, PRDX4, PRDX5, PRELID1, PRH2, PRKAB1, PRKAR1B, PRKCSH, PRMT7, PROK1, PRPSAP1, PRPSAP2, PRR13, PRR22, PRR5, PRRT4, PRSS3, PRSS36, PSD, PSEN2, PSENEN, PSKH1, PSMA1, PSMA2, PSMA3, PSMA4, PSMA5, PSMA7, PSMB1, PSMB2, PSMB3, PSMB5, PSMB7, PSMC2, PSMC3, PSMC4, PSMC5, PSMD13, PSMD14, PSMD3, PSMD7, PSMD8, PSMD9, PSME1, PSME2, PSME3IP1, PSMF1, PSMG1, PSMG3, PSPN, PSTK, PTCD1, PTH2R, PTP4A2, PTPA, PTPMT1, PTPN18, PTPRH, PTRHD1, PUSL1, PVR, PWWP3A, PXMP4, PYM1, PYURF, R3HCC1, RAB11B, RAB11FIP3, RAB13, RAB32, RAB37, RAB3A, RAB3C, RAB40B, RAB40C, RAB4A, RAB4B, RAB5C, RAB5IF, RABAC1, RABEP2, RABEPK, RABGEF1, RABGGTA, RAC3, RAD51AP2, RAMP1, RAPSN, RARA, RASSF7, RBFA, RBM15, RBP7, RBPMS2, RCC1L, RCN1, RDH12, RDH13, RECQL5, REEP5, RER1, RETREG2, RETREG3, REX1BD, REXO2, RFNG, RGS12, RGS14, RHBDD2, RHBDD3, RHBDL1, RHCG, RHEB, RHOC, RHOD, RHOG, RHOT2, RILP, RING1, RIOX1, RITA1, RMND5B, RNASEH1, RNASEH2C, RNASEK, RNF113A, RNF121, RNF126, RNF14, RNF181, RNF208, RNF215, RNF25, RNF32, RNF5, RNF7, RNH1, RNPEP, RNPEPL1, ROGDI, ROM1, ROMO1, RPA2, RPA3, RPF1, RPH3AL, RPL26L1, RPL36AL, RPL3L, RPN1, RPP25L, RPP38, RPS26, RPS27L, RPS4Y1, RPS6KB2, RPS6KL1, RPUSD1, RPUSD2, RPUSD3, RRAGC, RRAGD, RRAS, RRBP1, RRP8, RSAD1, RTBDN, RTCA, RTCB, RTL8A, RTL8C, RTN2, RTN3, RTN4IP1, RTN4R, RTN4RL2, RWDD1, RWDD3, S100A16, SAMM50, SAP18, SARS1, SARS2, SART1, SAT1, SCAND1, SCAP, SCG5, SCGN, SCNN1D, SCRN2, SCT, SCYL1, SDF2L1, SDF4, SDHAF2, SDHAF4, SDSL, SEC11C, SEC13, SEC61A1, SEC61B, SELENOF, SELENOH, SELENOK, SELENOS, SEM1, SEMA3B, SERF2, SERGEF, SERINC2, SERP1, SERPINA12, SERPINA9, SERPINB6, SESN2, SETMAR, SF3B5, SFXN4, SGF29, SGTA, SH3BGRL3, SHB, SHC2, SHISA5, SHPK, SHROOM1, SIAH1, SIGIRR, SIL1, SIPA1, SIRT2, SIRT4, SIVA1, SKP1, SLAMF9, SLC11A1, SLC19A1, SLC22A31, SLC25A1, SLC25A10, SLC25A14, SLC25A22, SLC25A26, SLC25A28, SLC25A3, SLC25A33, SLC25A39, SLC25A41, SLC25A45, SLC25A5, SLC25A53, SLC27A3, SLC27A4, SLC29A3, SLC2A11, SLC2A4, SLC2A4RG, SLC2A8, SLC35A4, SLC35B1, SLC35F6, SLC35H1, SLC38A10, SLC38A6, SLC38A7, SLC39A3, SLC3A2, SLC43A3, SLC46A1, SLC48A1, SLC51B, SLC5A11, SLC5A2, SLC66A1, SLC67A1, SLC68A1, SLC7A14, SLIRP, SLX9, SMARCD2, SMCO4, SMDT1, SMIM1, SMIM10L1, SMIM12, SMIM20, SMIM26, SMIM29, SMIM30, SMIM7, SMPX, SMUG1, SNAP29, SNAPC2, SNAPC5, SNCG, SNF8, SNRNP25, SNRNP35, SNTA1, SNX11, SNX21, SNX24, SPACA9, SPAG16, SPAG4, SPATA2L, SPATA33, SPATA7, SPCS1, SPCS2, SPDYE3, SPECC1L, SPG7, SPIDR, SPMIP6, SPPL2B, SPR, SPTBN4, SQOR, SRA1, SRCIN1, SRD5A3, SREBF1, SRM, SRP14, SRP19, SRP68, SRPRB, SS18L2, SSBP1, SSBP3, SSC4D, SSR4, SSU72, ST3GAL2, ST3GAL3, ST3GAL4, STAP2, STEEP1, STIMATE-MUSTN1, STK11, STKLD1, STMP1, STN1, STOML1, STON2, STUB1, STX10, STX4, STX5, STYXL1, SUCLG1, SULT2B1, SUMF1, SUMF2, SUMO1, SUPT4H1, SUPV3L1, SURF1, SUSD3, SUV39H1, SVIP, SWI5, SWSAP1, SYCE2, SYCE3, SYF2, SYN2, SYNE4, SYT12, SZRD1, TACO1, TADA3, TAF10, TAF12, TAF13, TAF6L, TAF7L, TAFA4, TAFAZZIN, TALDO1, TANGO2, TARS2, TARS3, TBC1D10A, TBC1D17, TBC1D24, TBC1D7, TBCA, TBCD, TBL3, TBX10, TBX6, TCAP, TCEA2, TCEAL4, TCF15, TCF25, TCFL5, TCTA, TCTN1, TCTN3, TDP2, TDRD10, TDRD3, TECPR1, TECR, TEDC1, TEF, TEKT5, TELO2, TEX264, TFDP2, TGM3, THAP3, THAP4, THAP7, THAP8, THNSL2, THOP1, THYN1, TIMM10, TIMM13, TIMM17A, TIMM17B, TIMM21, TIMM23, TIMM29, TIMM44, TIMM8A, TIMM8B, TLE2, TLE5, TLE6, TMA7, TMBIM1, TMBIM4, TMCO4, TMED1, TMED9, TMEM11, TMEM115, TMEM116, TMEM120A, TMEM126A, TMEM126B, TMEM129, TMEM134, TMEM138, TMEM141, TMEM150A, TMEM150B, TMEM160, TMEM161A, TMEM177, TMEM179B, TMEM186, TMEM187, TMEM203, TMEM208, TMEM218, TMEM219, TMEM221, TMEM222, TMEM223, TMEM225B, TMEM238, TMEM259, TMEM270, TMEM37, TMEM38A, TMEM39B, TMEM40, TMEM41A, TMEM41B, TMEM42, TMEM45B, TMEM50A, TMEM50B, TMEM52, TMEM54, TMEM60, TMEM62, TMEM63B, TMEM74, TMEM97, TMEM9B, TMPRSS5, TMUB1, TMUB2, TMX2, TNFRSF12A, TNFRSF14, TNIP1, TNIP2, TNK2, TNNC2, TOE1, TOM1, TOR1AIP2, TOR2A, TP53I13, TP53I3, TPBGL, TPGS1, TPI1, TPRA1, TRADD, TRAF4, TRAPPC12, TRAPPC14, TRAPPC2L, TRAPPC3, TRAPPC5, TRAPPC6A, TRIAP1, TRIM15, TRIM41, TRIM7, TRIM74, TRIM8, TRIP6, TRIR, TRMT10C, TRNAU1AP, TRPM1, TRPM4, TRPT1, TRUB2, TSC2, TSC22D4, TSFM, TSLIG1, TSLIG3A, TSLIG3C, TSNAXIP1, TSPAN1, TSPAN17, TSPAN33, TSPAN4, TSPAN8, TSPO, TSR2, TSR3, TSSC4, TSTD1, TTC1, TTC12, TTC23, TTC32, TTC7A, TUBA4A, TUBA4B, TUBB2A, TUBB4B, TUBGCP2, TUFM, TUT1, TWF2, TXLNA, TXN, TXN2, TXNDC12, TXNDC17, TXNL1, TXNL4A, TXNL4B, TXNRD2, U2AF1L4, UBAC1, UBAC2, UBALD1, UBC, UBE2B, UBE2D4, UBE2F, UBE2J2, UBL4A, UBL5, UBL7, UBQLNL, UBTD1, UBXN6, UCHL3, UCK1, UCN, UFD1, UFSP1, UGT1A8, ULK4, UNC45A, UPK3B, UPK3BL1, UPP1, UQCC1, UQCC2, UQCC3, UQCC4, UQCC5, UQCR10, UQCR11, UQCRC1, UQCRFS1, UQCRH, UQCRHL, UQCRQ, URGCP, UROD, UROS, USE1, USF2, USP20, USP5, UXT, VAC14, VAMP5, VAMP8, VAPA, VAPB, VARS2, VASN, VCF2, VDAC1, VDAC3, VMA12, VMAC, VPREB3, VPS18, VPS25, VPS37D, VPS4A, VPS51, VPS9D1, VRK3, VWA1, VWCE, WBP2, WDR13, WDR18, WDR24, WDR25, WDR41, WDR45, WDR55, WDR74, WDR83, WDR83OS, WFIKKN1, WFS1, WIPI2, WRAP73, WWP2, XAB2, XK, XKR8, XPA, YARS1, YBEY, YBX2, YIF1A, YIF1B, YIPF1, YIPF2, YJU2, YJU2B, YPEL3, YRDC, ZBED11, ZBTB17, ZBTB42, ZBTB46, ZBTB48, ZBTB7A, ZC3HC1, ZCCHC10, ZDHHC11, ZDHHC12, ZDHHC14, ZDHHC19, ZDHHC24, ZDHHC4, ZFAND2A, ZFAND2B, ZFYVE19, ZFYVE27, ZKSCAN2, ZMAT2, ZMYND15, ZNF205, ZNF22, ZNF277, ZNF32, ZNF324, ZNF358, ZNF394, ZNF398, ZNF408, ZNF414, ZNF428, ZNF433, ZNF497, ZNF500, ZNF511, ZNF524, ZNF540, ZNF541, ZNF563, ZNF576, ZNF584, ZNF593, ZNF598, ZNF622, ZNF653, ZNF688, ZNF691, ZNF747, ZNF768, ZNF771, ZNF784, ZNF787, ZNF790, ZNF837, ZNF846, ZNHIT1, ZNHIT2, ZNRD2, ZNRF1, ZPR1, ZRSR2
Column: Table2.xlsx-Table_S2-1-Unnamed_3

Genes (111): ABCB10, ABL2, ACBD3, ADAR, ADIPOR1, ADSS2, AHCTF1, AIDA, ANGEL2, APIP, ARHGEF11, ARID4B, ASH1L, ATP1B1, BCL9, BLZF1, BROX, C1orf74, CAMSAP2, CD46, CDC42SE1, CEP350, COG2, COPA, DDX59, DENND1B, DESI2, DNAH14, DSTYK, EDEM3, EGLN1, ELK4, EPRS1, ETV3, EXOC8, FAM20B, FICD, FSAF1, GABPB2, GATAD2B, GOLPH3L, GON4L, GORAB, GPATCH2, H3-3A, HEATR1, IARS2, INTS3, IRF2BP2, KCTD3, KDM5B, KIFAP3, KLHL12, KLHL20, LAMC1, LPGAT1, MAPK9, MDM4, MEF2D, MTR, NCSTN, NSL1, NUCKS1, NUP133, ODR4, PFKFB2, PGBD2, PIP5K1A, PLXNA2, POGK, POGZ, PRRC2C, PRUNE1, RAB29, RAB3GAP2, RBBP5, RCOR3, RPRD2, RPS6KC1, RRP15, SCYL3, SDCCAG8, SDE2, SETDB1, SFT2D2, SLC17A5, SMG7, SNX27, SOX13, SWT1, TADA1, TAF1A, TAF5L, TARBP1, TOR1AIP1, TP53BP2, TPR, UCHL5, UHMK1, URB2, UTP25, VAMP4, WDR26, YOD1, ZBTB37, ZBTB41, ZBTB7B, ZC3H11A, ZNF281, ZNF687, ZNF746
Column: Table2.xlsx-Table_S2-1-Unnamed_4; Table2.xlsx-Table_S2-1-Unnamed_5

Genes (1489): AACS, AARS2, ABCB9, ABCC10, ABCC5, ACACA, ACBD7, ACLY, ACP4, ACTL6A, ACTR6, ACYP1, ADAM11, ADAMTS20, ADAMTS6, ADAT2, ADCY6, ADM2, AFF2, AFP, AGAP1, AGBL5, AGO1, AGO2, AGPAT4, AJM1, ALG6, ALX3, AMH, ANAPC4, ANAPC7, ANGPT2, ANKLE1, ANKLE2, ANKRD13B, ANKRD27, ANKRD45, ANKRD52, ANKRD65, ANKS1B, ANLN, ANP32E, APLN, APOBEC3B, AQP10, ARFGEF3, ARHGAP11A, ARHGAP19, ARHGAP33, ARHGAP39, ARHGEF2, ARHGEF39, ARID3A, ARID3B, ARIH2, ARL6IP6, ARPIN, ARTN, ASB11, ASB16, ASF1B, ASPM, ASRGL1, ASXL1, ATAD2, ATAD5, ATAT1, ATP1A1, ATP6V0D2, ATP6V1C2, ATP6V1E2, ATXN7L3, AUNIP, AURKA, AURKB, AXDND1, B4GALNT2, B4GALT4, BAIAP2L2, BAK1, BARD1, BCORL1, BEND3, BEST4, BFSP1, BFSP2, BICDL1, BICRA, BIRC5, BLM, BLTP2, BLTP3A, BMF, BORA, BPIFA2, BRCA1, BRCA2, BRD8, BRD9, BRI3BP, BRICD5, BRINP3, BRIP1, BRME1, BSND, BTG3, BTNL8, BUB1, BUB1B, BUB3, C12orf56, C12orf75, C17orf75, C18orf54, C1QL1, C1QL4, C20orf96, C21orf58, C4orf46, C5orf34, C9orf40, CABIN1, CABLES2, CABP7, CAD, CALCB, CALCR, CANT1, CAPN12, CAPN15, CASC3, CASKIN1, CASP2, CASP3, CAVIN4, CBFA2T2, CBX1, CBX2, CBX3, CBX4, CBX5, CBY2, CCDC112, CCDC138, CCDC142, CCDC150, CCDC163, CCDC18, CCDC180, CCDC185, CCDC28B, CCDC34, CCDC40, CCDC43, CCDC77, CCDC88A, CCDC93, CCDC97, CCNA2, CCNB1, CCNB2, CCNE1, CCNE2, CCNF, CCNI2, CCR10, CCSAP, CCT2, CCT5, CCT6A, CD109, CDAN1, CDC20, CDC23, CDC25A, CDC25B, CDC25C, CDC45, CDC6, CDC7, CDCA2, CDCA3, CDCA4, CDCA5, CDCA7, CDCA7L, CDCA8, CDH12, CDH24, CDH8, CDH9, CDIN1, CDK1, CDK16, CDK2, CDK4, CDK5R1, CDK5RAP2, CDKAL1, CDKN2A, CDKN2B, CDKN2C, CDKN3, CDT1, CDX2, CELA3A, CELF4, CELSR3, CENPA, CENPE, CENPF, CENPH, CENPI, CENPK, CENPL, CENPM, CENPN, CENPO, CENPP, CENPQ, CENPU, CENPW, CEP128, CEP131, CEP152, CEP162, CEP164, CEP19, CEP250, CEP41, CEP55, CEP72, CEP78, CEP83, CEP85, CEP95, CERS1, CFAP144, CFAP43, CFAP45, CFAP61, CHAF1A, CHAF1B, CHD1L, CHEK1, CHEK2, CHFR, CHGA, CHKA, CHML, CHP2, CHRNA5, CHRNB2, CHRND, CHTF18, CIB2, CIP2A, CIT, CIZ1, CKAP2, CKAP2L, CKAP4, CKAP5, CKS1B, CKS2, CLCN2, CLCN7, CLDN18, CLEC2L, CLGN, CLK2, CLSPN, CLUL1, CLVS2, CNGB3, CNIH2, CNOT10, CNOT11, CNOT3, CNOT6, CNOT9, CNPY4, CNTN5, CNTNAP1, COA1, COCH, COIL, COL24A1, COLGALT1, COMMD2, CORO2A, COXFA4L2, COXFA4L3, CPAP, CPSF6, CRAMP1, CREG2, CROCC, CS, CSE1L, CSMD3, CSNK1D, CSNK1E, CSNK1G1, CSNK2A1, CSPG5, CSTF2, CTNNAL1, CTSV, CUL7, CUZD1, CWC27, CYB561D1, CYB5R5, CYP19A1, CYP27B1, CYP2R1, CYP2W1, DAND5, DARS2, DBF4, DBF4B, DCAF16, DCAF4L1, DCLRE1B, DCLRE1C, DCP2, DCST1, DCUN1D2, DDIAS, DDN, DDX11, DDX55, DEGS1, DEK, DENND4B, DEPDC1, DEPDC1B, DGKD, DHDH, DHRS13, DHX34, DHX37, DHX57, DIAPH3, DKC1, DKK1, DLGAP5, DLK2, DLX5, DLX6, DMBT1, DMC1, DNA2, DNAAF5, DNAH3, DNAH8, DNAJB13, DNAJC6, DNAJC9, DNASE1, DNM1L, DNMT1, DNMT3A, DNMT3B, DOCK3, DONSON, DOT1L, DPF1, DPF2, DPH2, DQX1, DRC10, DROSHA, DRP2, DSCC1, DSN1, DTL, DUOX1, DUSP9, DVL2, DVL3, DYM, DYNC1H1, DYNLT2, DYRK2, E2F1, E2F2, E2F3, E2F6, E2F7, E2F8, ECT2, EDC3, EDRF1, EED, EFCAB11, EFCAB7, EFHC1, EFHC2, EFTUD2, EGF, EHMT2, EID2B, ELOVL3, EME1, EMX1, ENAH, ENOPH1, ENPP6, ENTPD2, EPHX4, EPPK1, EPS15L1, EPS8L3, ERC2, ERCC6L, ERFE, ERVK3-1, ERVMER34-1, ESCO2, ESM1, ESPL1, EVPL, EVX1, EXO1, EXO5, EXOC6, EXOG, EYA1, EYA4, EZH2, FAAP24, FABP5, FABP6, FADS1, FADS2, FAM110A, FAM111A, FAM111B, FAM131A, FAM219A, FAM220A, FAM222A, FAM222B, FAM241B, FAM24B, FAM81A, FANCA, FANCB, FANCD2, FANCE, FANCF, FANCG, FANCI, FANCL, FATE1, FBF1, FBXL18, FBXL19, FBXO43, FBXO45, FBXO46, FBXO5, FEN1, FER1L5, FEZF1, FGD1, FHAD1, FIGNL1, FIRRM, FLRT1, FLVCR1, FMN2, FMO1, FOCAD, FOXD2, FOXH1, FOXJ1, FOXK1, FOXK2, FOXM1, FOXN4, FRS3, FSD1L, FUBP1, FUNDC1, FUS, FUT2, G6PD, GABRE, GABRG2, GABRQ, GAL3ST1, GAREM2, GAS2L3, GCN1, GDAP1, GDPD1, GDPD3, GEMIN2, GGA2, GGA3, GINS1, GINS2, GINS3, GINS4, GIT1, GJA10, GLDN, GLMN, GLP1R, GMEB2, GMNN, GMPS, GNAZ, GNGT1, GNPDA1, GOLGA3, GOLGA6L9, GOLT1B, GPATCH1, GPC2, GPC3, GPC5, GPD2, GPR107, GPR137C, GPR158, GPR19, GPRIN1, GPSM2, GRAMD1A, GRIA2, GRIK2, GRIK4, GRK6, GRM4, GRM7, GRPEL2, GSDMC, GSTT2, GTF2H4, GTF2IRD1, GTPBP2, GTPBP3, GTPBP4, GTSE1, H1-4, H2AC13, H2AX, H2AZ1, H2AZ2, H2BC18, H2BC9, H4C5, H4C8, HAPLN1, HASPIN, HAT1, HAUS1, HAUS3, HAUS5, HAUS6, HAVCR1, HCFC1, HDAC1, HDAC4, HEATR6, HELLS, HIC2, HJURP, HMGA1, HMGA2, HMGB2, HMGN1, HMGN2, HMGXB3, HMMR, HNRNPA1, HNRNPH1, HNRNPR, HOXA10, HOXA11, HOXA13, HOXB13, HOXD4, HPDL, HPS3, HROB, HSF2, HSF2BP, HSPA14, HTR4, HYLS1, IARS1, IBSP, IFT172, IFT52, IFT56, IFT80, IGF2BP1, IGF2BP2, IGF2BP3, IGSF1, IGSF3, IKBIP, IL12A, ILDR2, ILF3, INAVA, INCENP, INKA2, INPPL1, INSC, INSRR, INTS7, INTS8, IP6K1, IP6K2, IPO9, IQCB1, IQCC, IQGAP3, ISL2, ITFG2, ITGB3BP, ITPKA, JADE2, JRK, KASH5, KCNC1, KCNH5, KCNK9, KCNMB3, KCNN1, KCTD6, KCTD7, KHDC1, KHDC4, KHSRP, KIAA1586, KIAA1614, KIF11, KIF14, KIF15, KIF18A, KIF18B, KIF20A, KIF20B, KIF23, KIF24, KIF2A, KIF2C, KIF4A, KIF5A, KIF7, KIFC1, KIFC2, KIRREL2, KLC2, KMT2B, KMT5A, KMT5C, KNL1, KNOP1, KNSTRN, KNTC1, KPNA2, KPNA7, KPNB1, KRABD3, KREMEN2, KRT20, L3MBTL1, LAPTM4B, LARGE2, LARP4B, LASP1, LBR, LCLAT1, LHFPL3, LHX4, LIG1, LIG3, LIN28B, LIN9, LLGL1, LMNB1, LMNB2, LRFN5, LRP11, LRP4, LRR1, LRRC1, LRRC37A, LRRC37B, LRRC42, LRRC59, LSM11, LSM14B, LTO1, LUC7L3, LYG2, LYPD1, LYPD6, LYSMD4, LZTS2, MACIR, MACROD2, MACROH2A1, MAD2L1, MAEL, MAFA, MAFG, MAMSTR, MAP3K15, MAP3K9, MAP4K4, MAP7D2, MAPK8IP2, MARK4, MAST2, MASTL, MAVS, MCIDAS, MCM10, MCM2, MCM3, MCM4, MCM5, MCM6, MCM7, MCM8, MCOLN3, MDC1, MDK, MED20, MED24, MELK, MEP1A, MESP2, METTL21A, METTL3, MEX3A, MGME1, MICB, MIOX, MIS18A, MITD1, MKI67, MKRN2OS, MKRN3, MLLT11, MLLT6, MMD, MMP1, MMS22L, MND1, MNMIP1, MNS1, MPP2, MPP3, MRE11, MSH2, MSH5, MSH6, MSI1, MTA3, MTBP, MTCL2, MTF2, MTFR2, MTMR7, MTNAP1, MTRFR, MVB12B, MXD3, MYB, MYBL1, MYBL2, MYCN, MYEF2, MYO19, MYO1A, MZT1, NAA25, NAA40, NAALAD2, NAALADL1, NANOS1, NANP, NASP, NCAPD2, NCAPG, NCAPG2, NCAPH, NCBP2, NCOA5, NCOR2, NDC1, NDC80, NDE1, NDOR1, NDRG1, NDRG3, NEB, NECTIN1, NEIL3, NEK2, NEMP1, NEMP2, NEURL3, NFATC2IP, NFRKB, NFYA, NHSL3, NKX3-2, NONO, NPAS2, NPC1, NPIPA1, NPLOC4, NR0B1, NR2C1, NR6A1, NRAS, NRCAM, NREP, NRM, NRSN2, NSD2, NT5DC2, NT5DC3, NT5DC4, NUAK1, NUDT17, NUF2, NUP107, NUP155, NUP188, NUP205, NUP210, NUP37, NUP42, NUP43, NUP62, NUP62CL, NUP85, NUP93, NUSAP1, NVL, NWD2, NXPH4, OFD1, OIP5, OLFM3, OPN1SW, OR2B6, ORC1, ORC2, ORC6, OSBP2, OSBPL3, OTUD3, OTX1, P2RX4, P3H1, P3H4, PABIR2, PABPC1L, PACC1, PACSIN1, PAGE1, PAK1, PAK4, PALB2, PALS2, PAPSS1, PAQR4, PARD6G, PARP1, PARP2, PARPBP, PASK, PBK, PBX2, PCDHA1, PCLAF, PCNA, PDE7A, PDGFRL, PDIA2, PDSS1, PDZD7, PEA15, PEG10, PFKFB4, PGBD1, PGS1, PHEX, PHF19, PHTF2, PIDD1, PIF1, PIGS, PIGX, PIMREG, PIP4K2B, PIP5KL1, PITX1, PITX2, PKD1, PKMYT1, PKN3, PLAGL2, PLCB1, PLCB3, PLCD4, PLCG1, PLCH1, PLCXD1, PLEKHA8, PLEKHG6, PLEKHH1, PLEKHH3, PLEKHS1, PLK1, PLK4, PLOD2, PLP2, PLXNC1, PM20D2, PNCK, POC1A, POC5, POGLUT2, POLA1, POLA2, POLD1, POLD3, POLE, POLE2, POLE3, POLG2, POLQ, POLR1A, POP1, POU2AF3, POU2F1, POU3F2, POU5F1, PPFIA4, PPM1E, PPP1CC, PPP1R37, PPP2R5D, PPP4R1, PPP6R1, PRAME, PRC1, PRELID2, PRELID3B, PRIM1, PRIM2, PRIMPOL, PRKCD, PRKCI, PRKDC, PRMT3, PROCA1, PROKR1, PRPF3, PRPF38A, PRR11, PRR19, PRR36, PRRC2A, PRRT2, PRTFDC1, PRXL2B, PSIP1, PSMC3IP, PSMD10, PSMD2, PSME3, PSPC1, PSPH, PSRC1, PTMA, PTPDC1, PTPN20, PTPN23, PTTG1, PUS7, PXYLP1, PYCR1, QRICH2, QSOX2, R3HDM1, RAB11FIP4, RAB3B, RACGAP1, RAD1, RAD18, RAD51, RAD51AP1, RAD51B, RAD51C, RAD51D, RAD54B, RAD54L, RAD9A, RADX, RAE1, RAN, RAP2A, RAPGEFL1, RASSF3, RAVER2, RBBP4, RBBP7, RBBP8, RBL1, RBM17, RBM19, RBM28, RBM3, RCAN3, RCC1, RCC2, RCCD1, RCE1, RCN2, RDM1, RECQL4, REEP4, RELL2, REXO5, RFC2, RFC3, RFC4, RFC5, RFWD3, RFX5, RFX6, RGP1, RGS17, RHEBL1, RHEX, RHNO1, RHOF, RIBC2, RIMS2, RIMS3, RIPPLY2, RIPPLY3, RIT1, RMI1, RMI2, RNASEH2A, RNF144A, RNF157, RNF186, RNF2, RNF213, RNF216, RNF26, RNF34, RNF8, RNFT2, ROBO1, RPA1, RPAP1, RPIA, RPTOR, RRM1, RRM2, RSRC1, RTKN2, RUBCN, RUMY1, RUMY2, RUMY3, RUMY4, RUNDC1, RUSC1, S100PBP, SACK1D, SAE1, SALL2, SALL4, SAMD4B, SAMTOR, SANBR, SAP130, SAP30, SAPCD1, SAPCD2, SASS6, SBF1, SBK1, SCAMP5, SCARA3, SCMH1, SCML2, SCN1A, SEMA4F, SEPTIN3, SEPTIN8, SEPTIN9, SERPINI1, SET, SEZ6, SFI1, SFN, SFPQ, SFR1, SFSWAP, SGCE, SGO1, SGO2, SH2D6, SHCBP1, SHKBP1, SHOX2, SIPA1L3, SIRAL2, SIX1, SIX2, SIX4, SKA1, SKA2, SKA3, SKP2, SLBP, SLC12A9, SLC1A4, SLC22A15, SLC22A5, SLC25A19, SLC25A35, SLC26A11, SLC26A2, SLC26A6, SLC2A5, SLC34A3, SLC35D4, SLC35E3, SLC36A1, SLC38A12, SLC6A14, SLC7A10, SLC9D1, SLF1, SLX4, SMAP1, SMARCA4, SMARCC1, SMARCD1, SMARCE1, SMC1B, SMC2, SMPD4, SMPDL3B, SNRPA1, SNX22, SOCS7, SORCS1, SOSTDC1, SOX12, SP8, SPAG5, SPATC1, SPATC1L, SPATS2, SPATS2L, SPC24, SPC25, SPDL1, SPEF2, SPINDOC, SPINK5, SPTAN1, SREBF2, SRGAP2, SRPK1, SRSF12, SRSF9, SSH2, SSR1, SSRP1, SSTR3, ST6GALNAC2, STAMBPL1, STAR, STEAP1B, STIL, STIP1, STK11IP, STK26, STK31, STK35, STMN1, STMND1, STOX1, STRBP, STRIP2, STRN4, STT3A, STX16, STX1A, STX6, STXBP4, SUCO, SULT1C2, SUPT16H, SUV39H2, SYNGR4, TAC3, TACC3, TAF1B, TAOK2, TBC1D16, TBC1D22B, TBC1D31, TBX19, TCEANC2, TCF19, TCF3, TCF7L1, TCHP, TCOF1, TCTN2, TDG, TDP1, TDRD5, TDRKH, TEAD3, TEDC2, TERT, TESK1, TESMIN, TET1, TEX10, TEX19, TFAP2E, TFAP4, TFDP1, TFRC, THOC1, TICRR, TIGD1, TIGD3, TIGD7, TIMELESS, TIPIN, TJAP1, TK1, TKTL1, TLCD3B, TLDC2, TLX2, TM4SF20, TMC7, TMEM106C, TMEM107, TMEM120B, TMEM145, TMEM164, TMEM201, TMEM237, TMEM38B, TMEM94, TMEM98, TMIE, TMPO, TMPRSS15, TNFSF4, TNPO2, TONSL, TOP2A, TOP6BL, TOPBP1, TOR3A, TP73, TPGS2, TPH1, TPM3, TPX2, TRAF5, TRAIP, TRAM1L1, TRIM17, TRIM24, TRIM25, TRIM31, TRIM37, TRIM45, TRIM59, TRIM65, TRIM67, TRIM71, TRIP13, TRMT6, TROAP, TRPC1, TRPM5, TSC1, TSPEAR, TTC13, TTF2, TTK, TTLL4, TTLL5, TTLL6, TUBA1B, TUBA1C, TUBA3E, TUBB, TUBB4A, TUBD1, TUBG1, TUBG2, TUFT1, TUG1, TULP3, TYMS, UBA2, UBAP2, UBAP2L, UBE2C, UBE2E1, UBE2O, UBE2S, UBE2T, UBE2Z, UBE3D, UBTD2, UCK2, UGT1A10, UGT1A7, UGT3A2, UGT8, UHRF1, UNC119B, UNG, UNK, UPF3A, UPF3B, UPK3A, USP1, USP14, USP21, USP22, USP49, UTP18, UTP6, UTS2B, UXS1, VAMP1, VASH2, VIL1, VPS11, VPS37C, VRK1, VSIG10, VWA5B2, WASF1, WASF2, WASHC2C, WDCP, WDHD1, WDR45B, WDR54, WDR62, WDR76, WDR90, WHRN, XPO1, XPO5, XPOT, XPR1, XRCC1, XRCC2, XRCC3, YAE1, YEATS2, YJEFN3, YWHAQ, ZBED4, ZBED5, ZBED8, ZBTB12, ZBTB40, ZBTB45, ZCCHC3, ZFAT, ZFP62, ZFP64, ZFP69, ZFP69B, ZFPL1, ZGRF1, ZIC2, ZIC4, ZIC5, ZKSCAN3, ZKSCAN4, ZMIZ2, ZMYM3, ZMYND10, ZMYND8, ZNF101, ZNF133, ZNF138, ZNF142, ZNF195, ZNF202, ZNF213, ZNF229, ZNF233, ZNF239, ZNF248, ZNF26, ZNF273, ZNF286A, ZNF296, ZNF30, ZNF300, ZNF335, ZNF341, ZNF35, ZNF354A, ZNF382, ZNF385C, ZNF473, ZNF496, ZNF512, ZNF512B, ZNF514, ZNF519, ZNF530, ZNF534, ZNF544, ZNF556, ZNF57, ZNF572, ZNF589, ZNF605, ZNF607, ZNF618, ZNF620, ZNF646, ZNF652, ZNF669, ZNF678, ZNF681, ZNF682, ZNF695, ZNF71, ZNF711, ZNF726, ZNF730, ZNF736, ZNF738, ZNF74, ZNF740, ZNF75A, ZNF764, ZNF77, ZNF782, ZNF783, ZNF785, ZNF789, ZNF792, ZNF8, ZNF84, ZNF891, ZNF90, ZNF93, ZSCAN16, ZSCAN20, ZSCAN26, ZSCAN9, ZSWIM5, ZWILCH, ZWINT, ZYG11A
Column: Table2.xlsx-Table_S2-1-Unnamed_6

Paper: PMC11649653 (part 3 of 19)
